Paper: PMC9609003
Gene lists read by software from the paper's tables and supplementary files (Rummagene). Names were converted to human gene symbols, whatever the organism studied; row order is not kept.

Column: CC-058-D2CC01799G.nxml--Fig
Caption: variants containing all possible combination of l- or d-Arg and l- or d-Pro 1–4 (**Table 1**)  Summary of the in vitro prenylation assays catalysed by AutFS21S22S23S24S25S26S27S28S29S30S31S32
Genes (7): RPS13, RPS15, RPS16, RPS17, RPS18, RPS19, RPS20

Column: CC-058-D2CC01799G.nxml--Fig_1
Caption: variants containing all possible combination of l- or d-Arg and l- or d-Pro 1–4 (**Table 1**)  Summary of the in vitro prenylation assays catalysed by AutFS21S22S23S24S25S26S27S28S29S30S31S32
Genes (10): FAU, HTR1E, RPS21, RPS23, RPS24, RPS25, RPS26, RPS27, RPS28, RPS29
